Paper: PMC5678715
Gene lists read by software from the paper's tables and supplementary files (Rummagene). Names were converted to human gene symbols, whatever the organism studied; row order is not kept.

Column: pone.0187551.s013.xlsx-Sheet1-Supplementary_Table_8_Mutation_frequency_of_the_mutated_genes_found_from_the_HBV_transgenic_mouse_model_in_960_patients_with_liver_tumor_from_ICGC
Caption: and SPHKAP, which were mutated in more than 20% of patients (Fig 4A and **S8 Table**)  Mutation frequency of the mutated genes found in the HBV transgenic mouse model and in 960 patients with liver tumors from the ICGC.(XLSX)  Click here for additional data file
Genes (36): MAD2L1BP, MACC1, RAD17, PPP3CC, EEF2, TMEM150C, NAA15, MED24, FGF13, ARSI, CCNJL, PAFAH2, ROBO2, PLA2R1, SPHKAP, MUC5B, MAST4, PPFIBP2, FHIP1A, PLOD2, FAT1, LONP2, SPAG9, SLC9A5, TBPL2, LRP1B, ARSJ, TSSK3, TLX1, RYR1, HRAS, XKR5, ANXA11, PDE2A, FBP1, MARVELD3

Column: pone.0187551.s013.xlsx-Sheet1-Unnamed_1
Genes (41): RAD17, NAA15, LRP1B, MUC5B, TSSK3, MARVELD3, FHIP1A, EEF2, FBP1, OR2A4, PLOD2, ARSJ, PPP3CC, MAD2L1BP, CCNJL, PAFAH2, SPAG9, XKR5, PDE2A, FGF13, ARSI, PLA2R1, FAT1, LONP2, MACC1, CFAP47, RYR1, ROBO2, SPHKAP, TMEM150C, HRAS, PPFIBP2, SLC9A5, MED24, OR2A7, ANXA11, RMP64, MAST4, TLX1, TEX55, TBPL2
